Source: Rummagene, which extracts columns of genes from supplementary tables. Genes are given as human symbols even where the study used another organism, and not in the table's order.

Genes (26): BSCL2, C9orf72, DCTN1, DYNC1H1, FIG4, FUS, HSPB1, HSPB3, HSPB8, KIF5A, MFN2, NEFH, NEFL, OPTN, PFN1, PLEKHG5, SETX, SIGMAR1, SOD1, SPAST, SPG11, SQSTM1, TARDBP, TRPV4, UBQLN2, VCP
Column: fnins-13-00601.nxml--Gene
Caption: alteration in master genes, broadly involved in key neuronal metabolic pathways, could be expected (**Table 1**)  Key genes associated with ALS, hereditary neuropathy, and overlapping phenotypesALS genesC9orf72FUSOPTNPFN1SOD1SQSTM1TARDBPUBQLN2Overlap genesDCTN1DYNC1H1FIG4GARSKIF5AMFN2NEFHPLEKHG5SETXSIGMAR1SPASTSPG11VCPCMT/dHMN genesBSCL2HSPB1HSPB3HSPB8NEFLTRPV4

Paper: PMC6603245
